Paper: PMC5094068
Gene lists read by software from the paper's tables and supplementary files (Rummagene). Names were converted to human gene symbols, whatever the organism studied; row order is not kept.

Column: 12967_2016_Article_1067.nxml--Unnamed_0
Caption: the levels of multiple cytokines in plasma. No significant difference in levels of: TNF-α, IL-**1**  Cytokine profile at endpoint in arthritis-affected DA rats with and without periodontitisTNF-αIL-1αIL-1βIL-2IL-4IL-5IL-7IL-10IL-12IL-13IL-17IL-18EPOGM-CSFM-CSFGRO/KCMIP-3αRANTESVEGFMCP-1
Genes (12): EPO, IL4, IL18, CCL5, IL5, IL13, IL10, VEGFA, IL17A, IL7, CCL2, IL2
